Paper: PMC12378236 (part 12 of 16)
Source: Rummagene, which extracts columns of genes from supplementary tables. Genes are given as human symbols even where the study used another organism, and not in the table's order.

Column: 41467_2025_62523_MOESM11_ESM.xlsx-Fig_8c-f_Sup_Fig_11c-g-Unnamed_24
Genes (1958): A1BG, A4GALT, AASDHPPT, ABCA5, ABCA6, ABCD2, ABHD10, ABHD14A, ACAP2, ACLY, ACOT13, ACSL4, ACSL6, ACSS3, ACTL6A, ACTL6B, ACTR3B, ACTR5, ACVR2A, ACVR2B, ACYP1, ACYP2, ADAD1, ADAM11, ADAM12, ADAMTS5, ADAMTSL1, ADGRL3, ADGRV1, ADIPOR1, ADORA1, ADPRHL1, AFDN, AFF4, AFTPH, AGA, AGAP3, AGFG1, AGO1, AGPAT1, AGPAT2, AGTPBP1, AHI1, AHSA1, AK1, AK9, AKAP11, AKAP9, AKIRIN2, AKNAD1, AKR1C3, AKT3, ALG2, ALG5, ALKBH5, ALMS1, AMACR, AMZ2, ANAPC13, ANAPC5, ANKEF1, ANKFN1, ANKRD24, ANKRD46, ANKS1B, ANP32A, ANTKMT, ANXA4, AP1M2, AP3B2, AP3D1, AP3M2, APBA1, APBB1, APBB3, APC, APEH, APH1B, APLP1, APTX, AQP11, ARB2A, ARC, ARFGEF1, ARFIP1, ARG2, ARGLU1, ARHGAP32, ARHGAP44, ARHGEF28, ARHGEF7, ARHGEF9, ARID1B, ARID4B, ARK2C, ARL2BP, ARL3, ARL4A, ARL4C, ARL6, ARL8A, ARMC2, ARMC3, ASB1, ASRGL1, ATAD1, ATF7IP, ATG4D, ATL1, ATMIN, ATOH1, ATOH7, ATP11A, ATP1A1, ATP1B1, ATP2A1, ATP2B2, ATP6AP1, ATP6V0A1, ATP6V0B, ATP6V0C, ATP6V0E2, ATP6V1A, ATP6V1B2, ATP6V1D, ATP6V1E1, ATP6V1G1, ATP6V1H, ATP8A1, ATP8B2, ATPAF2, ATRX, ATXN7L3B, B3GNT4, B4GALNT3, B4GALT5, B9D1, BAALC, BARHL1, BAZ1A, BAZ2B, BBIP1, BBOF1, BBS5, BBS7, BCAP31, BCAR1, BCAS2, BCL11A, BCL2L1, BCL7A, BCLAF1, BCOR, BCR, BDH1, BDNF, BECN1, BEX1, BEX2, BEX3, BEX4, BID, BIK, BIRC6, BLCAP, BLTP1, BLTP3A, BLTP3B, BMAL1, BMAL2, BMI1, BMP8A, BNIP3, BPHL, BPTF, BRD3, BRD3OS, BRD7, BRINP1, BRINP2, BRPF3, BRSK2, BRWD1, BSCL2, BSN, BTBD10, BTBD6, BTF3L4, BTG1, BTG2, C11orf52, C12orf76, C14orf132, C15orf40, C15orf61, C16orf46, C18orf32, C1GALT1C1, C1orf115, C1orf232, C1orf53, C1orf54, C20orf96, C2orf81, C8orf76, C9orf72, CA10, CABP2, CACFD1, CACNA1A, CACNA1D, CACNA2D1, CACYBP, CADM2, CADPS, CALCB, CALCOCO1, CALCOCO2, CALM1, CALM2, CAMK2N1, CAMK4, CAMTA1, CAP2, CARHSP1, CARMIL2, CASC3, CASD1, CASZ1, CBFA2T2, CBFA2T3, CBR1, CBX3, CCDC112, CCDC148, CCDC157, CCDC181, CCDC191, CCDC24, CCDC30, CCDC39, CCDC40, CCDC68, CCER2, CCNB1IP1, CCNDBP1, CCNH, CCNI, CCNJL, CCNL2, CCP110, CCPG1, CCSER2, CCT2, CCT3, CCT6A, CCT7, CCT8, CD163L1, CD164L2, CD200, CD24, CD47, CDC34, CDC5L, CDCA5, CDCP1, CDCP2, CDH15, CDH2, CDH23, CDH8, CDK5, CDK5RAP2, CDK5RAP3, CDKN1B, CDKN2B, CDKN2D, CDO1, CDS2, CELF1, CENPV, CEP126, CEP15, CEP152, CEP170, CEP85L, CER1, CERT1, CETN2, CETN3, CFAP119, CFAP126, CFAP144, CFAP157, CFAP184, CFAP20, CFAP206, CFAP210, CFAP263, CFAP276, CFAP298, CFAP299, CFAP36, CFAP43, CFAP45, CFAP46, CFAP53, CFAP54, CFAP57, CFAP61, CFAP68, CFAP69, CFAP70, CFAP77, CFAP95, CFLAR, CHAC1, CHCHD1, CHD2, CHD7, CHERP, CHGA, CHGB, CHIC2, CHLSN, CHMP5, CHORDC1, CHRNA1, CHRNA3, CHRNG, CHST11, CHTOP, CIAO2B, CIB2, CIMAP3, CIMIP1, CIRBP, CISD1, CISD2, CITED2, CITED4, CKB, CLASP1, CLCN3, CLDN9, CLDND1, CLEC18A, CLEC18B, CLEC18C, CLGN, CLIP3, CLPTM1, CLRN1, CLUL1, CMAS, CMC1, CMIP, CMTM7, CNBP, CNGA3, CNIH1, CNIH2, CNOT11, CNOT7, CNPY2, CNR1, CNST, CNTN2, CNTN3, COBL, COMMD3, COMMD9, COMTD1, COPS4, COPS8, COQ10A, COQ10B, COQ4, COQ5, COQ6, COQ8A, CORO2A, CORO2B, COX11, COX17, COX7A2, COX7C, CPD, CPE, CPEB4, CPLANE1, CPM, CPTP, CRACD, CRACDL, CRACR2B, CREB3L4, CREBL2, CREBZF, CRELD1, CRIP2, CRIP3, CRMP1, CSGALNACT1, CSNK1E, CSNK2A2, CSTPP1, CTBP2, CTNND2, CTR9, CTXN1, CTXND2, CUEDC2, CUL4A, CUTA, CXADR, CXCL14, CXXC4, CYB561, CYB561D2, CYB5A, CYB5R1, CYB5R4, CYCS, CYFIP2, CYLD, CYP26A1, CYP51A1, CYRIA, CYTH2, DAAM1, DACH1, DARS1, DBN1, DCAF10, DCAF12, DCAF13, DCAF6, DCAF7, DCBLD1, DCC, DCDC1, DCLK3, DCP1A, DCTN1, DCTN2, DCTN3, DCTN4, DCX, DDHD1, DDRGK1, DDX10, DDX17, DDX24, DDX5, DDX52, DDX6, DEDD2, DEFB124, DENND1B, DENND2A, DGKZ, DGUOK, DHPS, DHRS7, DHX30, DHX36, DHX40, DIPK1B, DISC1, DIXDC1, DLG2, DLGAP4, DLK2, DLL1, DLL3, DLL4, DMAP1, DMWD, DMXL2, DNAAF1, DNAAF2, DNAAF3, DNAAF4, DNAH11, DNAH7, DNAH9, DNAI1, DNAI4, DNAJA1, DNAJA2, DNAJB11, DNAJB2, DNAJB6, DNAJC12, DNAJC18, DNAJC24, DNAJC5B, DNAJC6, DNAL1, DNAL4, DNALI1, DNER, DNM1L, DOCK6, DOK1, DPCD, DPY19L2, DPY30, DPYSL2, DPYSL3, DPYSL4, DPYSL5, DRC1, DRC10, DRC11, DRC3, DRC9, DSEL, DST, DTD1, DTNBP1, DTWD1, DTX3, DUSP10, DUSP15, DUSP26, DUSP8, DYNC1H1, DYNC1LI1, DYNC2H1, DYNC2LI1, DYNLL1, DYNLRB2, DYNLT1, DYNLT2B, DYRK1B, DYRK2, E2F5, EBAG9, EBF1, EBPL, ECRG4, EEF1A2, EEF1E1, EFCAB7, EFHC1, EFHC2, EFNA3, EFR3B, EGLN3, EID1, EIF1B, EIF2AK1, EIF4A2, ELAVL2, ELAVL4, ELMOD1, ELOB, ELOC, ELOVL4, EMC3, EMC4, EMC7, EML1, EML2, ENAH, ENC1, ENDOG, ENHO, ENO2, ENOX2, ENPP4, ENSA, ENY2, EPB41, EPB41L4A, EPC1, EPCAM, EPGN, EPHA5, EPHX1, EPS8L2, ERC2, ERCC3, ERFE, ERH, ERICH3, ERO1B, ERV3-1, ESPN, ESPNL, ESRRG, ETFRF1, ETV5, EVL, EWSR1, EXOC6, EXOSC6, EYA1, EYA2, EYA4, EZR, FAAH2, FAIM2, FAM107B, FAM117A, FAM117B, FAM120B, FAM13B, FAM168A, FAM171B, FAM174A, FAM177A1, FAM184A, FAM227A, FAM229B, FAM241A, FAM241B, FAM47E, FANCF, FANK1, FARS2, FAT4, FBXL15, FBXL16, FBXO10, FBXO15, FBXO16, FBXO3, FBXO32, FBXO36, FBXO9, FDXR, FGGY, FHIT, FHL1, FKBP1B, FKBP4, FLYWCH2, FMC1, FMN2, FNDC5, FOXJ1, FRMD3, FRMD4B, FRYL, FSD1, FSD1L, FSIP1, FSIP2, FST, FSTL5, FUBP1, FUNDC1, FUT4, FXR1, FXR2, FXYD6, FYN, FYTTD1, FZD3, FZD9, G6PC3, G6PD, GAA, GABARAP, GABARAPL2, GABRB3, GAL3ST1, GALNT13, GCAT, GCC2, GDAP1, GDE1, GDI1, GDPD1, GET1, GFI1, GID8, GIPC3, GLCCI1, GLRX3, GLRX5, GLYR1, GMCL1, GNAO1, GNB1, GNB5, GNG10, GNG2, GNG3, GNG8, GNS, GOLGA4, GOPC, GOT2, GPATCH2L, GPR137C, GPR143, GPR27, GPR4, GPS2, GPSM2, GPX2, GRB2, GRIA2, GRID2IP, GRIP1, GRIPAP1, GRK4, GRXCR1, GRXCR2, GSDME, GSE1, GSG1L2, GSK3A, GSK3B, GSTA4, GSTM2, GSTM3, GSTM4, GTF2A1, GTF2A2, GTF2F2, GTF2I, GTF2IRD1, GTF3C1, GTF3C4, GUK1, H1-0, H1-10, H2AC25, H3-3B, HAGH, HAGHL, HCN1, HDAC2, HDAC5, HDAC9, HEBP2, HECTD4, HERC2, HES6, HIC2, HID1, HIP1, HIP1R, HIPK2, HIPK3, HK1, HLA-E, HM13, HMGA1, HNRNPA0, HNRNPH1, HNRNPK, HOMER2, HP1BP3, HPCAL1, HRK, HS2ST1, HS3ST5, HSBP1, HSD11B1L, HSD11B2, HSD17B12, HSD17B7, HSF2, HSP90AA1, HSPA4L, HSPA8, HSPH1, HTATSF1, HYCC1, HYDIN, HYOU1, ICA1, ICA1L, ID4, IDE, IDH3A, IFT140, IFT27, IFT38, IFT43, IFT57, IFT74, IFT81, IFT88, IFTAP, IGF2R, IGFBP2, IGFBPL1, IGSF11, IGSF9B, IL1RAPL1, ILDR1, ILF3, ILKAP, IMMP1L, IMPA1, INA, ING4, INKA2, INO80C, INO80D, INSM1, INTU, IP6K2, IQCK, IRAK1BP1, IRX2, ISL1, ITM2A, IVNS1ABP, JAG2, JAGN1, JARID2, JKAMP, JMY, JPT1, JTB, JUND, KALRN, KANK1, KAT6A, KAT6B, KATNAL1, KCNAB2, KCNB2, KCNC4, KCNH6, KCNH7, KCNH8, KCNIP4, KCNK1, KCNK3, KCNMA1, KCNN2, KCNS2, KCNV1, KCTD13, KCTD17, KCTD3, KDM1A, KDM5B, KDM6B, KHDRBS1, KHDRBS2, KIAA0232, KIAA0408, KIAA1191, KIAA1958, KIAA2013, KIDINS220, KIF19, KIF1A, KIF21A, KIF27, KIF3A, KIF5B, KIF5C, KIF9, KIFAP3, KIFBP, KIT, KLC1, KLC2, KLF13, KLHDC2, KLHDC8A, KLHL14, KLHL23, KLHL8, KMT2A, KMT2E, KMT5B, KMT5C, KPNA5, KSR2, L3MBTL4, LACTB2, LAMTOR5, LCOR, LCORL, LDB3, LDOC1, LETMD1, LGALS3BP, LHFPL5, LHX3, LIAT1, LIPA, LIPC, LLGL1, LMO4, LMO7, LNPEP, LONRF2, LPAR3, LPCAT1, LPCAT3, LRBA, LRCH3, LRGUK, LRP11, LRP8, LRRC20, LRRC26, LRRC27, LRRC46, LRRC47, LRRC49, LRRC53, LRRC57, LRRC58, LRRC73, LRRC8B, LRRC8D, LRRIQ1, LRTM2, LRTOMT, LSAMP, LTAP1, LUC7L, LUC7L3, LURAP1L, LYPD8, LYRM9, LYSMD2, LZIC, MACROH2A1, MACROH2A2, MAD2L2, MADD, MAGEF1, MAGEH1, MAGI2, MAGI3, MAML3, MANBA, MANBAL, MANEAL, MAP1A, MAP1B, MAP1LC3A, MAP1S, MAP2, MAP2K5, MAP3K13, MAP4K4, MAP6, MAP7, MAP9, MAPK12, MAPK6, MAPK8, MAPK8IP1, MAPK8IP2, MAPKAPK5, MAPKBP1, MAPRE3, MARCHF3, MARCHF5, MARCHF6, MARCHF9, MARCKSL1, MARK1, MARVELD2, MARVELD3, MAT2A, MB, MB21D2, MBOAT2, MCF2L, MCOLN1, MCOLN3, MCTS1, MDH1B, MDP1, ME2, ME3, MED17, MED19, MED20, MEGF9, MEIS2, METRN, METTL15, MEX3A, MFAP4, MFF, MFNG, MFSD12, MGAT4C, MIB1, MICU3, MIDN, MIEN1, MIMS2, MINAR2, MINDY4B, MINPP1, MKRN1, MKS1, MLF1, MLF2, MLLT11, MLLT3, MMGT1, MMP15, MOAP1, MOB3B, MOB4, MOK, MORC1, MORN2, MPHOSPH9, MPLKIP, MPPED2, MREG, MRFAP1, MRFAP1L1, MRLN, MRNIP, MRPL20, MRPL44, MRPS21, MRPS33, MRPS6, MSANTD3, MSC, MSI2, MSRB2, MT-CO1, MT-CO2, MT-ND2, MT-ND3, MT-ND5, MTCL3, MTHFD2, MTHFD2L, MTMR7, MTPN, MTSS1, MTURN, MTX2, MXD1, MXI1, MYCL, MYEF2, MYG1, MYO15A, MYO16, MYO1B, MYO3B, MYO6, MYO7A, MYT1, NAE1, NAP1L3, NAP1L5, NAPB, NARF, NARS1, NAT14, NAXE, NBAS, NBDY, NBEA, NCBP1, NDEL1, NDFIP2, NDNF, NDP, NDRG3, NDRG4, NDUFA2, NDUFA5, NDUFA7, NDUFA8, NDUFA9, NDUFAB1, NDUFAF3, NDUFB11, NDUFB3, NDUFB4, NDUFB8, NDUFC2, NDUFS1, NDUFS3, NDUFS4, NDUFV2, NEB, NEBL, NECAB3, NECAP1, NECTIN1, NEDD1, NEFL, NEFM, NELFCD, NELL1, NELL2, NEURL1, NEURL1B, NEUROD1, NEXMIF, NFE2L2, NFIA, NGRN, NHLH1, NHSL1, NICOL1, NIM1K, NIN, NIPAL2, NIPAL3, NIPBL, NIPSNAP3A, NISCH, NME1, NME3, NME5, NME7, NOL4, NONO, NOPCHAP1, NOVA1, NPDC1, NPEPPS, NPHP1, NPTN, NPTX2, NRCAM, NRDC, NREP, NRIP1, NRN1, NRXN1, NRXN3, NSD3, NSF, NSG1, NSRP1, NT5DC1, NT5DC3, NTNG2, NUDC, NUDCD1, NUDT14, NUDT16L1, NUMA1, NUMBL, NVL, NYAP2, OARD1, OAS1, OAZ2, OBI1, OCIAD2, ODAD2, ODF2L, OFD1, OLFM1, OLFM3, ORAI2, ORMDL1, OS9, OSBP, OSBPL1A, OSBPL3, OSBPL9, OSCP1, OST4, OTOF, OTOS, OTUB1, OTUD4, OTUD7A, P2RX3, P4HTM, PA2G4, PABPN1, PACC1, PACRG, PACSIN2, PAK3, PAM, PAPSS1, PAQR3, PARD6A, PARP6, PATZ1, PAX2, PBXIP1, PCBD1, PCBP4, PCDH15, PCDH20, PCDH9, PCDHA4, PCDHB2, PCDHGB6, PCGF3, PCID2, PCLO, PCM1, PCMTD2, PCNP, PCNX2, PCNX4, PCP4, PCSK1, PCSK1N, PCSK5, PDE5A, PDE6D, PDXDC1, PDXP, PDZD7, PDZD8, PDZRN3, PEBP1, PEG10, PET100, PEX5L, PFDN2, PFDN4, PGAP4, PGK1, PGM2L1, PGRMC1, PHC2, PHF14, PHIP, PHKA2, PHLDB3, PHTF1, PHTF2, PI4KA, PIAS4, PIERCE1, PIERCE2, PIGM, PIGP, PIGQ, PIGS, PIP4P1, PIR, PISD, PJVK, PKIA, PKIB, PKIG, PKP2, PLA2G12A, PLAA, PLAAT1, PLBD2, PLCB4, PLEKHA3, PLEKHA5, PLEKHA6, PLEKHB1, PLEKHG5, PLEKHO1, PLIN5, PLPP4, PLPP5, PLPPR3, PLS1, PLXNC1, PMS1, PNISR, PNMA1, PNO1, PNPLA2, PODXL2, POLR1D, POLR2K, POLR2L, POLR3K, PON1, POP5, POU4F1, POU4F3, PPA2, PPCS, PPFIA4, PPID, PPIL6, PPIP5K2, PPM1B, PPM1E, PPM1H, PPM1L, PPP1R1B, PPP1R27, PPP2R1B, PPP2R5B, PPP4R3B, PRAG1, PRDX1, PRDX2, PRELID3B, PRKAA2, PRKAG2, PRKCQ, PRKG2, PRKN, PRMT6, PROX1, PRPF38B, PRPS1, PRR14L, PRR15L, PRR36, PRR5, PRR7, PRRC2C, PRUNE2, PRXL2A, PSD, PSIP1, PSMA6, PSMD7, PSMF1, PTBP1, PTBP3, PTGES3, PTK2, PTK7, PTPRA, PTPRK, PTPRQ, PTPRS, PTRHD1, PTS, PUM1, PURA, QDPR, QPCT, R3HDM2, RAB11A, RAB11FIP1, RAB11FIP3, RAB15, RAB18, RAB1A, RAB24, RAB26, RAB2A, RAB36, RAB39B, RAB3A, RAB3B, RAB3IP, RAB4B, RAB5B, RAB6A, RABAC1, RABGAP1L, RABGGTB, RAD23B, RALGAPA1, RALGAPA2, RALGDS, RALYL, RAMP1, RANBP17, RAP1B, RASD2, RASGEF1B, RASSF10, RASSF3, RASSF6, RAVER2, RB1CC1, RBCK1, RBFOX2, RBM19, RBM24, RBM4, RBM41, RBMX, RBMX2, RBP7, RBPJ, RC3H2, RCN1, RCOR2, RDH14, RDX, REEP5, REM1, REM2, RERE, RERG, RFX3, RGL4, RGS12, RHBDD2, RHPN1, RIBC1, RIC3, RICTOR, RIMBP2, RIMKLA, RIMS2, RING1, RIPOR2, RLIG1, RMC1, RMND5A, RNASEK, RNASET2, RND2, RNF11, RNF123, RNF138, RNF145, RNF146, RNF150, RNF182, RNF19A, RNF20, RNF214, RNF220, RNF224, RNF38, RNF5, RNPC3, RNPS1, RO60, ROBO2, ROGDI, ROPN1L, RPAIN, RPGR, RPGRIP1L, RPH3A, RPL3, RPN2, RPP38, RPRM, RPS19BP1, RPS27L, RPS5, RPS6KA5, RPS6KA6, RPS6KL1, RRAGB, RRP8, RSBN1, RSBN1L, RSL24D1, RSPH1, RSPH4A, RSPH9, RSRC1, RSRP1, RTF1, RTN1, RTN3, RTN4RL2, RUBCNL, RUFY1, RUNDC3A, RUNX1T1, RUVBL1, RXYLT1, RYR2, RYR3, S100A1, S100A13, SACM1L, SALL1, SALL2, SAMD14, SAMD15, SAMTOR, SAP30, SARAF, SARM1, SATB1, SAXO6, SBK1, SBNO1, SCAMP1, SCAMP5, SCCPDH, SCG2, SCG3, SCG5, SCGB2A1, SCHIP1, SCLY, SCML2, SCN1B, SCN3B, SCN8A, SCNN1A, SCOC, SCYL2, SDHAF2, SDR39U1, SEC11C, SEC22C, SEC63, SECISBP2, SECISBP2L, SELENOI, SELENOM, SELENOT, SEMA3A, SEMA3E, SEMA5A, SEMA6B, SEMA6C, SERINC1, SERINC2, SERINC3, SERPINI1, SETBP1, SETD6, SEZ6L, SEZ6L2, SF1, SF3B1, SFPQ, SFXN3, SGK1, SH3BGRL3, SH3GLB2, SH3PXD2A, SHC1, SHC2, SHE, SHOC2, SHROOM2, SHTN1, SIAH1, SINHCAF, SIX1, SIX3, SKIC3, SKOR1, SKP1, SLAIN1, SLC12A6, SLC12A7, SLC19A2, SLC22A31, SLC24A2, SLC25A11, SLC25A14, SLC25A27, SLC25A29, SLC25A36, SLC25A4, SLC27A2, SLC36A4, SLC37A1, SLC39A3, SLC39A6, SLC39A7, SLC44A3, SLC4A3, SLC4A7, SLC4A8, SLC6A8, SLC71A1, SLC8A1, SLC8A2, SLC9A7, SLC9D1, SLCO5A1, SLIRP, SMAD1, SMAP2, SMARCA5, SMARCAD1, SMARCC1, SMARCC2, SMARCD1, SMARCE1, SMC5, SMG7, SMIM14, SMIM18, SMPX, SMS, SMURF2, SMYD2, SNAP25, SNAP91, SNAPC1, SNAPC3, SNCG, SNRK, SNRPN, SNX14, SNX22, SOD1, SOWAHA, SOX11, SOX2, SPA17, SPAG1, SPAG16, SPAG6, SPAG8, SPAG9, SPAST, SPATA17, SPATA33, SPATC1L, SPEF2, SPG11, SPINT1, SPINT2, SPOCK1, SPPL2B, SPPL3, SPRING1, SPRR1A, SPRTN, SPSB4, SPTBN2, SPTBN4, SRGAP1, SRP14, SRP9, SRPK1, SRPK2, SRRM3, SRRM4, SRSF5, SRSF6, SRSF8, SSB, SSC4D, SSR4, SSTR2, SSX2IP, ST3GAL5, STAG2, STARD10, STARD3NL, STK25, STK3, STK32A, STK38, STK39, STMN1, STMN2, STMN3, STMP1, STOM, STRAP, STRBP, STRC, STX1A, STX3, STXBP1, SUCO, SUGP2, SUGT1, SULT4A1, SUMO1, SUN1, SUPT20H, SUPT4H1, SUPT7L, SVBP, SVIL, SVIP, SYBU, SYNE2, SYNE4, SYNGR3, SYNRG, SYP, SYT1, SYT11, SYT13, SYT14, SYT4, SYT5, TACC2, TADA3, TAF11, TAF7, TAF9B, TAGLN3, TANK, TARS3, TBC1D2, TBC1D30, TBCC, TBCK, TBPL1, TCEAL1, TCEAL3, TCEAL5, TCEAL7, TCEAL8, TCEAL9, TCERG1L, TCF4, TCTN1, TCTN2, TDG, TDP2, TECPR1, TENM4, TERF2IP, TESC, TESK2, TEX9, TFDP1, TFDP2, THBS3, THRB, THSD4, THSD7B, THYN1, TIMM17A, TIMM8B, TIPE1, TJAP1, TLCD3B, TLE5, TM7SF2, TM7SF3, TM9SF2, TM9SF3, TMCC2, TMED2, TMED4, TMED8, TMEFF1, TMEM108, TMEM132A, TMEM134, TMEM158, TMEM164, TMEM167A, TMEM179B, TMEM183A, TMEM184A, TMEM205, TMEM231, TMEM232, TMEM25, TMEM254, TMEM259, TMEM33, TMEM59, TMEM59L, TMEM62, TMEM63B, TMEM67, TMEM70, TMEM74, TMOD2, TMPRSS3, TMPRSS6, TMTC2, TMX4, TNC, TNKS, TNKS2, TNRC6B, TOMM20, TOMM34, TOP1, TOP2B, TOX, TP53BP1, TPD52, TPGS2, TPM3, TRAFD1, TRAPPC12, TRAPPC4, TRAPPC6A, TRIM24, TRIM33, TRIM36, TRIM44, TRIM62, TRIOBP, TRIT1, TRMT9B, TRNP1, TRO, TRPM8, TRPT1, TSEN34, TSG101, TSHZ1, TSPAN13, TSPAN15, TSPAN2, TSPAN3, TSPYL4, TST, TTC14, TTC19, TTC29, TTC3, TTC39B, TTC5, TTC7B, TTLL1, TTLL7, TTLL9, TUBA1A, TUBB2A, TUBB2B, TUBB3, TUBB4B, TWF2, TXNDC16, TXNIP, TXNL4A, UBA1, UBA5, UBALD2, UBAP2L, UBASH3B, UBB, UBE2B, UBE2E3, UBE2J2, UBE2K, UBE2M, UBE2Q1, UBE2S, UBN2, UBQLN1, UBXN1, UBXN11, UCHL1, UCP2, UFC1, UGT8, UHMK1, UNC45A, UNC5A, UNC5D, UNC80, UPF3B, UQCC6, UQCRB, UQCRQ, URI1, USH2A, USP11, USP22, USP33, USP46, UTP3, VAMP2, VBP1, VDAC3, VMA12, VPS13A, VPS13C, VPS37D, VPS53, VPS8, VTA1, VWA5A, WAC, WASF1, WASHC2A, WBP1, WBP2, WDFY3, WDR12, WDR19, WDR35, WDR45, WDR54, WDR73, WDR81, WIPI1, WNK1, WWC1, XKR4, XTBD1, XYLT1, YAE1, YIF1A, YIPF3, YIPF4, YIPF6, YPEL2, YPEL3, YTHDC1, YTHDF2, YWHAB, YWHAE, YWHAH, YWHAQ, ZBED11, ZBTB18, ZC2HC1A, ZC3H12C, ZC3H6, ZCCHC18, ZDHHC1, ZDHHC12, ZDHHC4, ZFAND6, ZFP90, ZFP91, ZFPM1, ZFR, ZFTRAF1, ZKSCAN1, ZMAT1, ZMAT2, ZMPSTE24, ZMYM2, ZNF286A, ZNF292, ZNF385A, ZNF385B, ZNF397, ZNF431, ZNF462, ZNF467, ZNF503, ZNF518A, ZNF536, ZNF544, ZNF580, ZNF593, ZNF606, ZNF626, ZNF638, ZNF664, ZNF765, ZNF778, ZNF804A, ZNF827, ZNF84, ZNF91, ZRANB2, ZSCAN18, ZSWIM6, ZXDC

Column: 41467_2025_62523_MOESM11_ESM.xlsx-Fig_8c-f_Sup_Fig_11c-g-Unnamed_27
Genes (416): ABHD14A, ACKR3, ADAMTS9, ADCY2, ADGRG2, AEBP1, AFF2, AFF3, AK4, AKR1B1, AKR1C1, ALDH6A1, ANKRD50, ANTXR1, APOE, ARGLU1, ARHGAP6, ARMCX2, ASPH, ATP11C, ATP1A2, ATP1B1, B4GAT1, BASP1, BCAR3, BCL7C, BMERB1, BOC, C12orf57, C1GALT1, C1orf54, C5orf15, CA2, CADM1, CALU, CBLB, CCDC80, CCDC85B, CCDC88A, CCL2, CCN1, CCN2, CD320, CD63, CD99, CDC42EP1, CDH10, CDH11, CDH6, CDO1, CENPV, CFI, CHD9, CHID1, CHPF, CHRDL1, CHST9, CIRBP, CITED1, CLIP3, CLU, CMTM3, CNN2, CNPY4, CNTLN, COL11A1, COL14A1, COL1A2, COL26A1, COL2A1, COL4A5, COL4A6, COL8A1, COL9A2, COPRS, COTL1, CPS1, CPXM1, CREB5, CRISPLD1, CRTAP, CSRP2, CTNNB1, CTSL, CYP1B1, DAP, DCLK1, DCLK2, DCXR, DDAH1, DDIT4L, DDOST, DEK, DIO3, DIPK1B, DLK1, DNPH1, DOK5, DSE, EBF1, ECRG4, EDN3, EDNRA, EEF1B2, EFEMP2, EFNA5, EFNB1, EGFLAM, ELOVL5, EMCN, EMILIN1, EML4, EMP3, EPB41L2, EPHA4, EPHB2, EPHB3, ERRFI1, ETV1, ETV4, ETV5, EXT1, EYA4, FAAP20, FABP7, FADS1, FAM181B, FAM43A, FARP1, FAT1, FAT3, FBLN5, FBN1, FBN2, FCGRT, FGF13, FGFR1, FGFR2, FIBIN, FJX1, FKBP10, FMO1, FN1, FNDC4, FOS, FOXC1, FOXC2, FOXG1, FOXP1, FRZB, FSCN1, FSTL1, FYN, FZD1, FZD2, G6PC3, GABRG3, GAL, GAL3ST3, GALNT7, GAPDH, GAS1, GAS2, GLI3, GNAS, GOLIM4, GPX7, GPX8, GRM7, GSTM3, H1-0, HDGFL3, HMGN2, HNRNPA1, HNRNPDL, HOXB2, HS2ST1, HS6ST3, HSP90AB1, HSPD1, HTRA1, ID1, ID3, IFI44L, IFI6, IFITM1, IFITM2, IFITM3, IGF2, IGFBP2, IGFBP4, IGFBP5, IL11RA, IL17RD, IL1RAPL1, IRF2BPL, ISLR, ITIH5, ITM2C, ITPR1, ITPRID2, JUNB, KANK4, KAZALD1, KAZN, KCNE5, KDELR1, KHDRBS2, LAMA4, LAMP5, LAPTM4B, LAYN, LDHB, LGR6, LHX6, LIFR, LIX1L, LMO3, LOXL1, LPGAT1, LTBP4, LYPD1, MAGED1, MAGED2, MALT1, MAP2, MCC, MCTP2, MDFI, MEOX1, MEST, MET, MFAP2, MFAP4, MRC2, MRPS6, MTCH1, MYADM, MYBPC2, MZT2B, NAP1L1, NAP1L3, NASP, NDN, NEFL, NEFM, NELL2, NENF, NFIB, NFIC, NKAIN3, NME3, NME4, NPDC1, NPM1, NPNT, NPW, NR2F2, NREP, NRM, NT5C3B, NT5DC2, NTRK2, NUAK1, NUCKS1, OBSL1, OGFRL1, OLFM3, OPCML, OSBPL10, OSMR, OSTC, P3H3, P3H4, PCDH19, PCGF2, PCOLCE, PCSK5, PDE4B, PDGFC, PGRMC1, PHGDH, PHLDA1, PHYHIPL, PKDCC, PKIG, PLCB1, PLD3, PLK2, PMEPA1, PPFIBP1, PPP3CA, PRAF2, PRDM16, PRKAR2B, PRRX2, PRSS35, PSAT1, PTMS, PTN, PTPRG, PXDN, PXMP2, RAB34, RBMS1, RBP1, RCN2, RGS3, RGS4, RHOB, RHOU, RIPPLY3, RNF130, RPL22L1, RPL36A, RPS12, RPS8, SACS, SCARF2, SCN9A, SCUBE1, SDC2, SEC11A, SELENBP1, SELENOM, SEPTIN7, SERPINE2, SERPINF1, SERPING1, SERPINH1, SERTAD4, SGCB, SGCE, SIX2, SLC20A1, SLC22A17, SLC5A3, SLIT2, SLIT3, SMARCD3, SNCAIP, SNTB2, SOBP, SOCS3, SORBS3, SORCS1, SPARCL1, SPOCK3, SPRY1, SRI, SRM, SRPX, SSBP4, SSR2, ST6GAL2, STRA6, SULT1A1, SULT1E1, SYNGR1, SYNPO2, SYT1, TBC1D4, TCEA2, TCEAL3, TENM3, TENT5A, TGFB3, TGFBR2, TGM2, THRA, THSD7A, TIMP1, TIMP3, TJP1, TMED9, TMEM100, TMEM106C, TMEM47, TMEM98, TMSB15A, TMTC1, TNFRSF19, TNFRSF1A, TNS2, TOX3, TPM1, TRDN, TRH, TRPM3, TSC22D1, TSHZ2, TSKU, TSPAN18, TSPAN3, TSPAN4, TTYH1, TUBA1B, TUBB, TUSC3, UBE2L6, USH1C, VASN, VCL, VEGFB, VIM, WLS, WNT11, WWTR1, XXYLT1, YAP1, ZFP36L1, ZFP36L2, ZNF423, ZNF503, ZNF521, ZNF771

Column: 41467_2025_62523_MOESM11_ESM.xlsx-Fig_8c-f_Sup_Fig_11c-g-Unnamed_30
Genes (798): A1BG, A2M, AASS, ACTB, ACTG1, ACTN1, ADAM12, ADAMTS1, ADAMTS12, ADAMTS7, ADAMTS9, ADGRA2, ADISSP, ADM, AEBP1, AFF2, AFF3, AHCY, AHNAK, AHR, AK4, AKAP12, AKR1B1, ALDH18A1, ALDH1A2, AMOT, ANGPTL1, ANKRD50, ANO6, ANTXR1, ANXA5, ANXA6, AP3S1, APOE, ARAP3, ARF4, ARHGAP10, ARHGAP24, ARHGAP28, ARHGAP6, ARHGEF40, ARID5B, ARL4D, ARMCX2, ARMCX3, ARMCX6, ARMH4, ASAP1, ASAP3, ASPH, ASXL3, B3GLCT, B3GNT9, B4GALNT4, BACE1, BACH2, BCAT1, BCL7C, BGN, BICC1, BIN1, BMERB1, BMP1, BMPER, BNC2, BOC, C11orf24, C12orf57, C1QTNF4, C1QTNF6, C1R, C1S, C1orf122, C1orf54, C7, CACNA1C, CACNA1G, CALD1, CALU, CAMK2D, CASD1, CAVIN1, CCDC85B, CCDC88A, CCN1, CD164, CD248, CD276, CD63, CD81, CD99, CDC42EP1, CDC42EP3, CDC42EP5, CDCA7, CDH11, CDK2AP1, CDO1, CEBPD, CENPV, CENPW, CERCAM, CFDP1, CFH, CFI, CHD9, CHODL, CHPF, CHRDL1, CHRM2, CHST14, CHST2, CKAP4, CLDN11, CLIP3, CLMP, CLU, CMTM3, CNN2, CNN3, CNPY4, CNRIP1, CNTLN, COL11A1, COL12A1, COL14A1, COL16A1, COL1A1, COL1A2, COL21A1, COL23A1, COL25A1, COL26A1, COL3A1, COL5A1, COL5A2, COL6A1, COL6A2, COL6A3, COLEC12, COPA, COPG1, COPRS, COPZ2, CPE, CPQ, CPXM1, CRABP1, CREB3L1, CRISPLD1, CRTAP, CRYM, CSRNP3, CTDSP2, CTHRC1, CTSC, CYBRD1, CYP1B1, CYP4X1, CYTH3, CZIB, DAAM2, DAB2, DACT3, DCHS1, DCLK1, DCLK2, DCN, DCXR, DDOST, DDR2, DHRS3, DIO3, DIPK1B, DLC1, DLK1, DNM1, DOCK11, DPYD, DSE, DZIP1, EBF1, EBF2, EBF3, EBPL, EDIL3, EDN3, EDNRA, EEF1A1, EEF1B2, EFEMP2, EFNA5, EFNB1, EGFL6, EGFL7, EGFLAM, EHD2, EID1, EIF3F, EIF4EBP1, ELK3, ELN, EMCN, EMILIN1, EMILIN3, EML4, EMP3, ENG, EPB41L2, EPHA3, EPHA7, EPHB3, EPHB4, EPS8, ETV4, EVA1B, EXT1, F2R, F2RL2, FAAP20, FADS2, FAM110B, FAM114A1, FAM13C, FAM171A1, FAM171B, FAM3C, FAM43A, FAP, FAT1, FAT4, FBLN1, FBLN2, FBLN5, FBN1, FBN2, FBXO17, FCGRT, FERMT2, FGF7, FGFR1, FHL1, FHL3, FJX1, FKBP10, FKBP11, FKBP14, FKBP7, FKBP9, FLI1, FLNA, FLNC, FLRT2, FN1, FNDC1, FNDC3B, FNDC4, FOXC2, FOXD1, FRMD4A, FRZB, FSCN1, FSTL1, FXYD1, FZD1, FZD2, FZD7, GALK1, GAS1, GAS2, GATA6, GCAT, GDI2, GLG1, GLI3, GLIPR1, GLMP, GLT8D2, GNAI1, GNAS, GNB4, GNG12, GOLGA2, GOLIM4, GPC3, GPC6, GPM6B, GPX7, GPX8, GRM7, GSN, GSTM2, GSTM3, GULP1, GYPC, H1-0, HDGFL3, HEPH, HGF, HIC1, HMCN1, HMGA2, HNRNPA1, HOXA4, HOXA5, HOXB2, HOXB3, HOXB4, HOXB5, HS6ST3, HTRA1, ID3, IER5L, IFI16, IFITM1, IFITM2, IFITM3, IGF1, IGF2, IGF2BP2, IGFBP2, IGFBP4, IGFBP5, IGFBP6, IL11RA, IL17RD, IL1R1, IL33, IL6ST, ILK, INAFM1, INHBA, INKA1, ISLR, ITGA5, ITGA8, ITGA9, ITGAV, ITGB1, ITGB1BP1, ITPR1, JAM3, JPH4, JUND, KANK2, KANK4, KAZALD1, KCNE4, KCTD12, KDELR2, KDELR3, KIRREL1, KLF2, KLHL13, KRT10, LAMA2, LAMA4, LAMB1, LAMP5, LAPTM4A, LBH, LDB2, LDHB, LGALS1, LHFPL6, LHX6, LIFR, LIX1L, LOX, LOXL2, LPAR1, LRCH2, LRP1, LRRC17, LRRC4C, LRRC59, LRRN1, LTBP4, LUM, LY6E, MAB21L1, MAB21L2, MAFB, MAGED1, MAGED2, MAGEH1, MAP4K4, MAP7D3, MARCKS, MARVELD1, MCM6, MDFI, MEIS1, MEIS2, MEIS3, MEST, MEX3B, MFAP2, MFAP4, MGP, MME, MMP11, MMP14, MMP2, MMP23B, MN1, MORC4, MORF4L2, MOXD1, MPST, MRAS, MRC2, MSN, MSRB3, MT-ND1, MXRA5, MXRA8, MYADM, MYH10, MYL12A, MYL9, MZT2B, NAP1L1, NAV1, NAV3, NBL1, NBPF14, NCAM1, NDN, NDUFAF2, NEFL, NEK6, NENF, NES, NET1, NEXN, NFATC4, NFIB, NFIC, NFIX, NID1, NID2, NLGN2, NME4, NOTCH2, NOVA1, NPM1, NPW, NR2F1, NR2F2, NRP2, NRXN2, NT5C3B, NT5DC2, NTAN1, NTM, NTRK2, NUCKS1, OAF, OBSL1, OGN, OLFM2, OLFML1, OLFML2B, OLFML3, OSR1, OSR2, OST4, OSTC, P3H1, P3H3, P3H4, P4HB, PAMR1, PARVA, PCDH17, PCDH18, PCDH7, PCGF2, PCLAF, PCOLCE, PDE3A, PDE4B, PDE7B, PDGFRA, PDGFRB, PDGFRL, PDIA5, PDIA6, PDLIM2, PDLIM4, PDS5B, PEAR1, PEG10, PGM1, PGRMC1, PHLDA1, PHLDB2, PIP4P2, PKD2, PKDCC, PLAC9, PLAGL1, PLAT, PLCL1, PLEKHA4, PLEKHG2, PLEKHH2, PLEKHO1, PLK2, PLOD1, PLPP1, PLSCR1, PLXNC1, PMEPA1, PMM1, PMP22, POGLUT2, POGLUT3, POLR2M, POSTN, PPFIBP1, PPIB, PPP3CA, PRDX4, PREX2, PRICKLE1, PRICKLE2, PRKACA, PROS1, PRRG1, PRRT2, PRRX1, PRRX2, PRSS35, PTGES, PTGFRN, PTH1R, PTMS, PTPRD, PTPRG, PTX3, PXDN, PXMP2, PYCR1, RAB13, RAB31, RAB32, RAB34, RAB8B, RABAC1, RAC3, RAI14, RAMP2, RARB, RARRES1, RARRES2, RASL11B, RBMS1, RBP1, RCN1, RDH10, RECK, RFTN1, RGL1, RGS3, RGS5, RHOD, RHOJ, RHOU, RND3, RNF24, ROBO1, ROR2, RPL10, RPL13, RPL13A, RPL14, RPL15, RPL17, RPL18, RPL18A, RPL19, RPL21, RPL22L1, RPL23A, RPL24, RPL27, RPL27A, RPL28, RPL30, RPL32, RPL34, RPL35, RPL36A, RPL37, RPL39, RPL4, RPL9, RPLP0, RPLP1, RPLP2, RPS11, RPS12, RPS13, RPS15, RPS16, RPS18, RPS19, RPS2, RPS20, RPS23, RPS25, RPS26, RPS27, RPS27A, RPS3, RPS3A, RPS6, RPS8, RPSA, RRAS, RRBP1, RRM2, RSPO3, RTL8C, S1PR3, SAMD11, SAR1A, SCARA3, SCARF2, SCMH1, SCN9A, SEC13, SEC23A, SEC24D, SEC31A, SEC61B, SEC61G, SELENBP1, SELENOM, SEMA5A, SEPTIN11, SEPTIN6, SEPTIN7, SERF2, SERPINE2, SERPINF1, SERPING1, SERPINH1, SERTAD4, SETBP1, SFRP1, SFRP2, SGCE, SHOX2, SIM2, SIX2, SLC16A2, SLC2A3, SLC39A7, SLIT2, SMAD5, SMARCA1, SMARCD3, SMC4, SMOC2, SNAI2, SOCS3, SORBS1, SORBS3, SPARC, SPARCL1, SPON1, SPRY1, SPRY2, SPRY4, SRI, SRM, SRPX, SRPX2, SSPN, SSR2, SSR3, STAT3, STING1, STK3, STOM, SULF1, SULF2, SULT1E1, SURF4, SVEP1, SVIL, SYCE1L, SYDE1, SYNGR1, SYNPO, TAGLN, TAX1BP3, TBX2, TBX3, TCEAL7, TCF21, TCF4, TCF7L2, TENM3, TENT5A, TFPI, TGFB1I1, TGFBI, TGFBR3, THBS1, THBS2, THRA, THSD7A, THY1, TIMP1, TIMP3, TLE1, TLE4, TLN1, TMED9, TMEFF2, TMEM119, TMEM158, TMEM204, TMEM214, TMEM263, TMEM45A, TMEM98, TMSB15A, TMSB4X, TMTC2, TNC, TNFRSF1A, TNFSF12, TNMD, TNS2, TPBG, TPM1, TPM2, TPM4, TPT1, TRAF5, TRH, TRIB2, TRIL, TRIO, TRO, TRPC3, TSC22D3, TSHZ2, TSHZ3, TSKU, TSPAN11, TSPAN18, TSPAN4, TUBA1B, TUBA1C, TUBB, TUBB6, TWIST1, TWIST2, TWSG1, TXNDC15, TXNDC5, TYMS, UGDH, UGGT2, UNC5C, UROD, VASH1, VASN, VCAM1, VCAN, VCL, VEGFA, VEGFB, VIM, VKORC1, VLDLR, VSTM4, WDR86, WLS, WNT11, WNT5A, WWC2, WWTR1, XXYLT1, ZCCHC24, ZDHHC9, ZEB1, ZEB2, ZFP36, ZNF385D, ZNF503, ZNF771
